Paper: PMC10565380
Source: Rummagene, which extracts columns of genes from supplementary tables. Genes are given as human symbols even where the study used another organism, and not in the table's order.

Column: CAC2-43-1117-s001.docx-3-Gene
Caption: esiRNA, siRNA, and shRNA sequences used in this study are listed in Supplementary Tables **S1‐S2**  Supporting information  Click here for additional data file
Genes (34): LPIN1 GPAM MTA1 INSIG1 ACLY GTPBP1 SLC2A1 SLC2A4 NANOG PPARG PGAM1 PLIN3 FADS2 GAPDH ENO2 RB1 KLF4 MYC CXADR SREBF1 POU5F1 JARID2 SCD SOX2 BRCA2 DNAJB4 INPP4B ALDOA LDHA LACTB HBP1 HK2 PGK1 ENO1

Column: CAC2-43-1117-s001.docx-4-Gene
Caption: esiRNA, siRNA, and shRNA sequences used in this study are listed in Supplementary Tables **S1‐S2**  Supporting information  Click here for additional data file
Genes (10): CDKN1A RB1 SOCS1 AKAP12 INPP4B ACTB SIAH1 FOXK2 GADD45A BRCA2

Column: CAC2-43-1117-s001.docx-6-Description
Caption: esiRNA, siRNA, and shRNA sequences used in this study are listed in Supplementary Tables **S1‐S2**  Supporting information  Click here for additional data file
Genes (30): MCM6 LMNB1 MCM5 MTA2 HDAC2 PRMT5 DDB1 GATAD2B PFKFB2 FLNA CHD4 EIF3CL PPM1B MCM3 EIF3C JARID2 RPL4 EIF3A MTA1 EED PSMD3 EEF1A1 MBD3 MCM7 SUZ12 EZH2 WDR77 RBBP7 EEF1D RPL6
